Gene lists read by software from the paper's tables and supplementary files (Rummagene). Names were converted to human gene symbols, whatever the organism studied; row order is not kept.

Genes (5): LTA GC PPP1CB PC MITF
Column: marinedrugs-09-00739.nxml--Abbreviation
Caption: obtained from nine different Chilean seaweeds collected on the coastline during the years 2008–2009 (**Table 1**)  Macroalgae collected at Chilean cost in four different periods during year 2008–2009MPMILNLTDAGCPCGSUC

Paper: PMC3111179
